Source: Rummagene, which extracts columns of genes from supplementary tables. Genes are given as human symbols even where the study used another organism, and not in the table's order.

Genes (6): NLRP1 GAPDH TFRC NLRP3 ACSL4 GPX4
Column: fcell-09-707959.nxml--Name
Caption: three groups: Control, siRNA-NC, and siRNA-NLRP1 groups. The siRNA was processed as described below (**Table 1**)  Primer sequencesNLRP1NLRP3Caspase-1IL-1βGPX4TFR1ACSL4GAPDHsiRNA-NCsiRNA- NLRP1

Paper: PMC8417576
